Paper: PMC11566417
Source: Rummagene, which extracts columns of genes from supplementary tables. Genes are given as human symbols even where the study used another organism, and not in the table's order.

Column: 13287_2024_Article_4019.nxml-Table_1-Target
Genes (10): HMMR LYAR GAPDH KRT14 FGF2 DUSP6 CD44 TBK1 VEGFA ITGA6
